Paper: PMC10627151
Source: Rummagene, which extracts columns of genes from supplementary tables. Genes are given as human symbols even where the study used another organism, and not in the table's order.

Column: v1.xml-Table_1-Name
Genes (16): ENC1, LZTR1, KLHL17, KCTD11, KLHL20, BTBD6, KCTD21, KBTBD8, KCTD13, KLHL12, KCTD7, KLHL2, TNFAIP1, KCTD2, KLHL1, GAN
